Gene lists read by software from the paper's tables and supplementary files (Rummagene). Names were converted to human gene symbols, whatever the organism studied; row order is not kept.

Genes (40): KCNJ2 CA12 AMY1C RBM5 RHCG PBX3 HAO1 SIRAL2 SYT14 MC4R ITPKB ADCY3 STAG1 KCNJ3 MTMR3 WNT10A ZNF804A CHRNA3 ALKAL2 SALL1 NEO1 KRTCAP2 DMRTA1 FGF10 NPEPPS TMEM219 BAHCC1 RARB AAK1 P2RY2 OPA1 CRLF1 CDH9 FOXL1 PRUNE2 ALK KCNH8 HDX MAMSTR EFNA5
Column: 12903_2024_4799_MOESM1_ESM.xlsx-Table_S5-Supplemental_Table_5_Lead_variants_of_pre-reported_study_Dental_caries

Genes (230): B3GALT6 SLC22A15 C1QL4 SLC38A6 CDH15 MYDGF CLNS1A DNAJC22 RNASE10 TNS2 ADGRB1 ALDH3B1 H1-1 RABL6 EEF1AKMT3 SKIC2 ACER1 ZNF761 TNFRSF4 SUGCT SSTR1 ECHS1 FEM1B C1QTNF3 NABP1 IGSF5 GRK5 TGS1 OXLD1 E2F5 FBN2 NAMPT SCN1A OGFRL1 BCL11A AIP TUBA1A KDM4A SLC22A5 XRRA1 CA1 CLN6 MIX23 USP10 C1orf54 BUB1B MSANTD3-TMEFF1 ATP8B3 PRKCA METTL1 DHH PAQR9 SPAG4 MTRF1L MAP2K5 RSPH10B AQP6 RPS6KB2 IFNL1 PLK2 MPL CDH10 SLC32A1 ELMOD2 LYZL2 SCPEP1 CDK4 NAIP LMBR1L MPG DHX37 GCNT7 NLRP7 RSPH10B2 NME4 BEST2 SPRYD3 EPHA1 LCNL1 A4GALT ZNF175 COIL SACK1B MRPS21 DCTN2 CABP4 SLC22A4 MED8 NDUFC1 LIN28B ALPL HYI TMC2 RAB21 SOX8 RAB33B CAPS OAT AMPD2 DNAJB13 CATSPERD OR2L2 AQP5 NAT10 RYR2 RBIS RHBDF1 H2AC12 AAMDC HFE PVRIG UTP6 F11 KIF13A RSF1 DECR2 PRAP1 PAXX MBD6 CNBD1 ACTR5 ITGA11 LYG2 LIPT2 DPEP1 B4GALNT1 IRF5 RBM12 VSIG8 SZT2 CHRNB2 IQCB1 C1QTNF12 ATP12A GALNT18 HACE1 OSBPL6 NFS1 ELOVL1 SDF4 ZNF385D ARHGAP15 NOTCH1 PSIP1 PLAC8 MB21D2 TUBA1B PPT2 RTF2 CCDC171 C8orf58 PRKAR2B MSANTD3 PPP1R16B LRAT CA2 SMARCD1 FSCB CDSN TMEFF1 H2AC4 AGAP2 GOLGA2 CYYR1 KANSL1 NAA15 GDA ZNF778 ZSCAN30 CPNE1 RNF7 NICOL1 PRKG1 NFASC PTPRCAP TIGIT LAMA2 CIART TSPAN31 RBP4 B4GALT1 PARP12 MCC DUSP16 FLT4 TSFM DQX1 KIF3A LOC400499 GMPR OR8S1 GHR TXK CACNG4 ARHGAP9 ELK4 MGARP ERAP2 OTOP1 INTS4 PDLIM4 C22orf31 CFAP53 CHAD CHMP1A CA13 ASIC1 PTGDS FAM162A CCNI2 LNPEP CA3 PALM PAX8 GET1 NTRK2 PECR AVIL TNS1 AQP11 ADGRL2 PAXIP1 ZMYND8 PLD5 LEMD1 LRRCC1 CDC20 SOSTDC1 CCAR2 AFDN
Column: 12903_2024_4799_MOESM1_ESM.xlsx-Table_S7-Supplemental_Table_7_Genes_assosiated_with_dental_caries_in_gene-based_association_analysis

Genes (27): EDAR HOXB7 H2AX HAVCR1 DHCR24 FASTKD2 MDH1B COIL CDC42EP1 PID1 EPS8L2 GIMAP6 RGS14 MKI67 DPAGT1 SMARCE1 TMTC1 FAM133B UGT8 KRTAP5-1 ADGRB2 HOXB8 TTC39C INSR HOXB4 LHX8 ADGRG6
Column: 12903_2024_4799_MOESM1_ESM.xlsx-Table_S8-Supplemental_Table_8_Genes_assosiated_with_periodontal_disease_in_gene-based_association_analysis

Paper: PMC11348739
